Source: Rummagene, which extracts columns of genes from supplementary tables. Genes are given as human symbols even where the study used another organism, and not in the table's order.

Genes (1356): SOD1, PNPLA8, FIS1, SFRP1, TUBA1B, CRIP2, KANK1, CLU, COL21A1, NDUFB5, WDR83OS, SUCLG2, CD46, DYNLRB1, KLF12, RBPJ, EI24, PLEKHA2, MBNL2, SRPK2, ITM2B, SGMS2, RPS19, MARF1, NUDC, MAPRE2, SIK2, SPCS2, ATP5PF, SDHD, SRRM1, STRAP, PPFIBP1, MTLN, GIMAP6, UCHL3, PFDN4, RPS15, DCUN1D2, SSBP2, ATF4, PAFAH1B2, COMMD10, WLS, RGCC, MYL7, ATP2A2, CMC4, SELENOW, FBXL3, MCUR1, PRDX1, SPIN1, CTNND2, GAB1, GEM, EIF1AX, LIMS1, HLA-DQB1, CNBP, BTF3L4, VPS29, DYNC1H1, MRPS23, TRA2B, CCDC69, TCAIM, ZFAND1, TXNIP, PENK, ZNF770, SELENOT, TCF12, ZFP91, WARS1, SERPINB6, NDUFAF4, WWTR1, SGTB, TMBIM4, CCDC92, TXNDC9, UACA, KLF9, RPS20, ANKRD1, PSMD9, RPL30, MRPL14, HNRNPM, RPL3, BLOC1S6, NFIB, ADGRL4, RAB40B, EIF1B, MAGEH1, USP14, PSMD12, ARFGEF2, UBE2F, RPLP1, LTN1, CDKN1C, PPP2R5C, UBP1, IGFBP2, IGFBP7, CDH5, MORN2, UBLCP1, STMP1, ABRA, C1orf198, CDS2, CCDC32, YPEL3, PDCD5, ASF1A, LAMTOR1, LANCL1, G3BP1, F8, DVL3, OXR1, TFG, RPL34, OLA1, NDUFS2, FRA10AC1, CMC2, SAR1B, DKK3, ACVR1C, THRSP, HDDC2, RPL36A, ATP6V1D, RIN2, DYNLT3, S100A4, METTL9, NDUFB3, FGF12, SF1, FBXO3, GBE1, RPN2, BLOC1S1, ITFG1, PTPRE, SENP6, SOD2, TMED7, DCTN6, RPS27A, SVBP, SUPT16H, MAB21L3, ZNF24, LAMTOR3, HDGFL3, PPP2R3A, RNF11, POPDC2, MLEC, PDE6D, EIF3J, RSU1, SH3BGRL, BZW2, TRAPPC2L, FTH1, FTL, SYNPO, PFKFB3, RAB5A, KIF22, GRN, QSER1, HSPA1B, CISD2, KHDRBS3, UBC, MYBPC3, PLIN4, VDAC2, TBC1D4, GYG2, FYCO1, BLOC1S2, NDUFS4, FN1, HDLBP, HLA-DRB1, CBY1, TUBB, GADD45A, C1D, HSBP1, EFEMP1, RPL9, GLO1, POLR2B, GIMAP4, SDHAF3, GLUD1, FLNC, CFLAR, NET1, RALA, TMEM14C, NMD3, SKIC3, HNRNPK, LRATD2, CHCHD2, EFCAB14, MRPS2, IFIT1, MYLK, DDX24, EIF1AY, RPL10, PSMA3, TNNI3, HIPK2, TOMM22, SNRPB2, BCAS2, CAV2, PSMD8, MYL6, C1orf122, FH, AIFM2, EIF3B, CCT7, UTP11, PACRG, CD74, RCSD1, TAGLN, MRTFB, LASP1, OPTN, MGLL, S100A16, STMN1, PSMD7, AK3, HMGN3, MRPL33, ANAPC10, HIBADH, MCFD2, HIGD2A, HADHA, RIDA, RPL5, AUH, HSPA1A, NUDT21, LHFPL6, DDIT4, IKBIP, LDB2, AK4, RPS9, TMEM38B, VBP1, SMIM7, MPDZ, PPP2R2D, NDFIP1, S100A6, CWC15, DSTN, TCEAL9, CISD1, YWHAQ, ALDOA, NDUFA7, TGFBR3, CPNE3, ETV1, BET1, RNF146, PXYLP1, VEGFA, FAM177A1, EXOSC6, LAMTOR4, PABIR2, IL33, RGS3, LMAN2L, GATD3, ASPN, ATG3, COL14A1, DKC1, ACSS2, FOXP1, PRAF2, RPS23, SMIM19, HNRNPR, SKIL, ZNF614, RPS28, RARRES2, MAP1B, EIF2S1, GLRX, ISOC1, RMI1, PKD2, REEP3, PABPC1, PPP3CB, HES1, IFT25, GNPAT, BBS9, METTL15, SERPINB9, KAT2B, SNX9, LGALS1, C19orf53, ZBED11, SAT1, PPP1CC, NDUFS6, DNAJA2, EIF3K, TRMT112, TMEM219, CLDN11, GUK1, TM2D3, VAPA, MPC1, CTSO, PLPP3, WDR82, CAMK2N1, CTDSP2, EIF4EBP2, RERG, RBM39, CA3, LARS1, ATP5PO, FUNDC1, H2BC12, NDUFS3, HSPB1, EIF4A2, LPIN1, ENO1, GPD1, RPS13, PECAM1, PTTG1IP, RPL31, VWF, NFIC, CLGN, BNIP3L, PROX1, TPGS2, CDV3, LSMEM1, RNF10, HSPA5, C6orf62, TMEM230, PCMTD1, RPL13, CTBP1, POMP, TPI1, ATXN1, SCD, PPP1R12A, USP5, EMG1, BEX3, HAT1, UQCRB, ZYG11B, EEF2, LACTB2, EIF3E, ARPC5L, RPS7, TMED10, BAG1, EMP1, PPP2R5A, GKAP1, TSC22D1, FADS1, RNASE1, DDB1, CALU, ATP6V0B, MDH1, ACADM, MRPL24, SNX5, RAP1A, PSMC3, PTPN12, TOMM5, TAB2, RBP4, OSBPL9, SUPT5H, ARLN, NARS1, MANF, GOT2, SERPING1, CKB, ATRAID, PLP2, CCNG1, RPL23A, TMA7, RAB15, LYSMD3, SERPINF1, ARPC1A, NUDT7, IGF1, TNNT2, EPDR1, IRF2, NFYC, GHITM, NAA50, COMMD1, NTRK2, SLC16A12, FOXO1, RNF44, MINDY2, GLRX2, EZR, RPS24, CIAO2A, ARPC4, JPT1, ISCU, KLF2, FBXL5, UBA3, PTGER3, AKR1C2, NELFCD, UBE2L3, MYL3, MYL9, CD151, PCNP, GOLM2, CHCHD3, LDAF1, RAB2A, PCBP2, ECHS1, IDH3A, NEK4, GDI2, AP3S1, DUSP3, CKM, UBE2D1, MARCKS, SCOC, PRNP, TUSC3, EAF1, PHB1, MTERF2, IST1, GPI, PSMB3, NPR3, USP10, NFU1, OGT, ITGB1BP1, SMYD1, MTIF3, EDF1, PNPLA2, ASAP1, TMEM126B, GJA1, SLIRP, PDP1, CRIM1, ARID5B, AUP1, DCAF6, FRMD3, DCN, GLUL, MRPL20, PRELID3B, ELOB, DGAT2, LDHA, COX18, SPG11, SEC61G, IRF2BP2, ARMCX1, UQCRC1, GIT2, ACKR1, RNF103, HLA-C, SMARCC2, ATP5PD, S1PR1, ERGIC2, C2orf68, PTGER4, TOM1L2, INMT, CLTB, NENF, COPZ1, LYPLA1, DPT, TRIR, ISCA1, ZNHIT1, ARL6IP1, GPX4, VCL, PHLDB2, PTPRB, BCAR3, FHL2, TNFAIP6, RBFOX2, C12orf57, ADIPOQ, FBXO8, TMSB10, PPP1CB, RPLP0, USO1, BANF1, ABHD10, ALDH2, TPM4, NDUFA13, MME, SDE2, SLC25A5, MT1X, SUMO1, IFI27, GNG11, TPT1, PGM2, ITPRID2, PPP1R1A, SHC1, MIMS1, COMMD8, HTRA1, MRAS, PRKAR2B, SEPHS2, KDELR3, PFKM, LPAR6, RAB11A, LYPLAL1, FLOT1, RPL27A, TMEM167B, MMD, MICOS10, GAPDH, FABP5, CIDEC, FASN, SNX7, RPL22L1, RPS27L, MCC, USP15, GTF2H5, P4HA1, CFAP61, DPH3, ITGA6, LAMC1, ATP6V0E1, NACA, ASPH, PPP2CB, KLC1, FRZB, THBS1, ISCA2, GPAM, GPN3, SRA1, MPC2, OST4, MRPL44, SLC19A3, TATDN1, C17orf58, FTSJ1, PIP5K1B, PHLDB1, WBP2, SMIM26, C5orf24, CAVIN1, CCT3, VAMP3, PITPNC1, ZNF302, NDUFB4, SEC31A, CLINT1, SF3B1, LTA4H, NDUFB11, ELOC, DES, TXNDC15, CLIC1, FAM89B, SRL, FABP4, RAD23B, LGALS3, ARV1, SRSF10, TOMM20, TERF1, HSP90AB1, HSP90AA1, TIMM9, HNRNPA2B1, NDUFV2, TMEM126A, CNIH1, ANKH, IARS2, POLR2J, MSRB3, RPL18, CSNK2B, DUSP22, ADGRL2, OLFML2A, HSPA8, CALCRL, CAMTA1, ATP5MG, OTUB1, NPPA, S100B, PTGDS, PLIN1, TYRP1, EEF1A2, GSTM3, SVIP, RAD51C, HSPB8, TIPRL, EIF3F, EEF1E1, JAK1, LTBP1, NDUFB10, SHISA3, COXFA4, PRDX6, BGN, PJA2, HSPE1, EEF1G, SKIC8, COX6C, TLN1, EIF2AK1, OSBPL1A, MRPL32, TACC1, CD300LG, SLC44A1, STAT3, HLA-E, CETN2, ARL3, SERINC1, PSMG2, ITM2A, HNRNPF, INPP5A, OGN, ST6GAL1, SMC3, KCNK1, UBE2B, UBE2A, OXCT1, MOCS2, COX7B, PTDSS1, METTL5, TMEM9B, NEDD8, GABARAPL2, HNRNPH3, CTNNAL1, PDLIM3, DNAJC8, GPT2, DEMA1, PPP1R11, ZFC3H1, CAPNS1, SH2D3C, MRPS22, ZNF706, KGD4, COX8A, ACTN4, TOP2B, DST, RHOBTB3, PFDN5, SCP2, TMEM256, PRDX2, WTAP, ZC3H11A, PIK3C2A, CD63, PCK1, PPP1R1C, BCAP31, EBF1, NDUFA12, AQP1, LAMP1, LRRC47, RPL6, PFN1, MSN, RPL18A, COL3A1, SPRED2, MPLKIP, MKKS, LYSET, RPL29, TMEM70, MICU2, PPP1R14A, EVL, ATP9A, IFTAP, CRTAP, THOC7, TRIAP1, KDELR1, KAT6A, UBE2R2, XPO1, PEX2, FAM162A, NDUFC1, PSMD11, RPL27, HMGN4, TMED2, SARAF, SNRPE, ATP6V1B2, RGS5, IGF1R, SDCBP, MGP, FUBP3, TMEM258, PTPRS, APOL6, DBI, SPTSSA, EEF1A1, DOCK1, CHMP5, CHP1, NPTN, FCGRT, RPS3, RWDD4, SH3KBP1, MAT2B, ATP6V0C, HDGF, TM2D2, ETFB, S100A11, DPY30, LEP, GDE1, RFX5, NEK7, MRPL3, F2R, CYSTM1, SIPA1L3, TMEM35B, ARFGAP3, NCKAP1, LPCAT2, CCT5, DCXR, CTHRC1, MPZL2, AP2S1, FGL2, FABP3, PRDX5, CFL1, SRP14, DNAJB9, MPHOSPH6, COX5A, TOGARAM1, NTAN1, PPP3CC, VPS37A, ATP5MK, PLGRKT, MSRB2, DMAC2, MTDH, SEC11A, MT1E, CUTA, PSMB1, RAB31, CHMP2A, HADHB, TERF2IP, NCOR1, ARMCX2, AK1, HECTD2, STARD7, PABIR1, SMG1, AGPAT5, SLMAP, MGST1, CSRP1, EFHD1, ECH1, NDRG4, COA6, MXRA7, SEC16A, CEP68, DGLUCY, FNDC1, NOAZFP, SKP1, CLASP1, CXCL14, NFKBIA, TSPYL1, PLEKHA3, MAGEF1, QKI, CREM, PIGT, UBL5, RPL22, MFAP5, HSDL2, TIMP2, SLC25A51, HSPA9, UBE2E3, ENOPH1, EIF4H, GSE1, NSMCE1, CMPK1, YES1, DIPK2A, SH3RF2, PSMD14, SEC61B, SNX3, PFDN2, KRT10, PSMA1, CCAR2, SP3, RTF2, MDFIC, ZNF181, HIKESHI, EMC7, CPEB2, HACD1, GON7, CYC1, PARK7, DIRAS3, ACTB, RAPGEF5, SRP19, RPL36, CCDC47, COL4A2, RPS5, ACLY, FMOD, SNRPG, KIN, SERF2, CYB5R3, RBIS, ZNF529, PRXL2A, BTBD10, SRSF9, ITGA5, RPL26, UBE2V2, ANKRD9, LCMT1, TSPAN13, TF, ATP5MC1, AFF4, NDUFB6, SMYD2, SSR2, STAT1, CCDC90B, VEZT, MEAF6, ETS1, UGDH, SSU72, NDUFA11, LMO4, CDC14B, PARVA, CIAO1, HLA-B, ATP11A, NAA38, COX7A1, CDK5RAP3, AHNAK, ENY2, ANKRA2, GATM, RPL8, FBLN1, ANXA11, FIBP, ANAPC11, MATN2, IMP4, MLLT11, PHPT1, AP4B1, CIRBP, GNG5, SH3BGRL3, CIAO2B, COX6A2, ATP5IF1, CNIH4, MCUB, ADIRF, LEPR, TXLNB, MAP4, AHCYL1, MYL12B, LAMTOR5, RRAS2, PPP1R7, RTN3, YBX3, ATP5MC2, GTF2B, RPL28, ESYT2, HBA2, NUCLEOLIN, ESD, FCF1, TMEM43, ITPRIPL2, NDUFA10, ITSN1, KBTBD3, STK17A, HRC, TBC1D9, SMDT1, ADM, FKBP5, FDX1, TTC1, MRPS21, ALKBH5, TEK, SS18, ADH1B, FAM3C, PSAP, CD58, CD81, ABI1, TPM3, SLC35F5, PHB2, LYAR, COA5, MALSU1, EBAG9, ACVR1, SPRYD7, DOCK9, ASS1, HNRNPA3, FHL1, AKT1, SEMA5A, RBM25, IDH1, PIP4P2, CDKN1A, TGFB2, NOL7, PSMC1, LRRC2, MAP2K4, TRAPPC5, MRPS6, CCNY, SMARCA2, PEA15, KIT, SPARCL1, SF3B5, PTMA, CFL2, NDUFAB1, PITPNB, MAPKAPK2, PAIP1, B4GALT5, PLAAT3, ANAPC5, NDUFA1, GET1, MTRR, LUM, KIDINS220, GTF2A2, RAB27A, ELOVL5, MSH2, PRDX3, TPM2, KLF15, TUG1, ATF1, PDAP1, MRPL15, TIMM50, COX17, ETFRF1, MYH11, ATP5PB, PSMA7, BCAP29, PPP4R3A, TM2D1, LITAF, PON2, ZNF776, ABLIM1, CGNL1, NDFIP2, NDUFB8, RFLNB, MAF, CST3, MRS2, TMEM59, BRK1, KMT2E, IFITM1, CANX, PCMT1, DAZAP2, RPN1, PDZD2, MRPL34, HP1BP3, DYNC1I2, PLOD2, MTURN, CIB1, PFN2, TNNC1, COX6B1, ZNF780B, ERGIC3, CAVIN3, ST6GALNAC3, HERC1, ATXN10, NDUFC2, GNB1, TIMP1, CMAS, CAPZA2, COX6A1, SNAP23, RPL32, RDX, ANXA6, IFNGR2, HHATL, DPH5, UBE2I, C5orf15, SAP18, PDHX, PKP2, H2BC21, DCTN1, SF3B6, RPS29, MYL2, IRX5, FBN1, RHEB, NDUFB1, SSB, HDAC2, DNAJC21, LTAP1, FZD4, RPS14, TIMM17A, CAB39, PAPOLA, TEX30, POLR2K, UBA1, ACSL1, STC1, FITM1, DHX9, PDE3B, SRP9, DNAJC10, COPRS, DEK, CHURC1, COL6A3, R3HDM2, RPS11, TUFM, GSN, NDRG1, RPL38, RETSAT, CRYAB, C2CD5, TAF9, MRPL42, PSD3, HYAL1, VCP, CFD, PTPRM, PTPRF, UQCRH, USP16, ACBD5, INSR, COA4, UBAP2L, EGLN3, IDH3B, LRRFIP1, CWC22, HLA-DPA1, TADA3, MAF1, MRPS15, UBR1, DNAJC15, TTC7B, THRAP3, TYW3, PMP22, KIAA1143, RBBP4, GPX1, MYH10, PMEPA1, MYH7, GLYR1, C11orf58, ITGA7, SPATS2L, CCNB1IP1, RPS10, RAB12, CDC123, SP1, CAVIN2, H2AZ1, IMPACT, SOCS6, RPL35, KDM1B, EIF2S2, AKAP12, SFRP2, NQO1, H3-3B, MAMDC2, G0S2, PIGP, TIPARP, HAX1, MYO1B, HNRNPA1, TMEM243, TBCA, APOBEC2, PTS, CPED1, DDX5, BOLA3, RAB8A, FERMT2, IFITM3, GPS2, USP28, SVIL, TGM2, SPCS1, DARS1, SSBP1, HMGN1, TSG101, PHYH, LYRM7, IGFBP3, PPID, CEP20, RAB21, IFNAR1, TMEM182, BMERB1, GABARAP, STX12, PWWP3B, ARHGAP31, PEF1, TOMM7, SRGN, ATP5ME, GGH, PEBP1, ACOT13, ANXA2, NIPSNAP2, LSM3, OAT, CRIPT, SLC25A3, PDHA1, NR3C1, UBE3A, GAS6, HLA-A, CRK, SNRNP27, FAU, OSBPL8, ACIN1, RNFT1, FOXO3, DYNLL1, TMEM167A, PARL, COMMD6, BCAT2, ITPK1, EXT2, SEMA3C, FBXL17, SSR4, CDK2AP1, ACADVL, PPT1, IFITM2, SLC25A4, CCPG1, HSPB6, CFAP68, BIVM, CCNI, PIK3R1, CIPC, RACK1, HNRNPU, ZNF664, AIDA, CDC42, OAZ1, IGFBP5, CPM, ZCRB1, ARHGAP23, ALG13, YTHDC1, EID2, KANK2
Column: mmc2.xlsx-Sheet1-gene_name

Paper: PMC11872638
